Paper: PMC8990806
Source: Rummagene, which extracts columns of genes from supplementary tables. Genes are given as human symbols even where the study used another organism, and not in the table's order.

Column: CAS-113-1154-s001.xlsx-Table_S2-Unnamed_9
Caption: staining in the adjacent non‐tumor liver tissues was very weak (Figure 1G and Table **S1**)  Table S1‐S5  Click here for additional data file
Genes (1490): ECT2, GXYLT1, HNRNPA1, ESYT1, FOXP4, SLC6A12, SUSD3, CBFA2T2, AIG1, VRK3, TATDN1, PUM1, GRK3, EEA1, MVK, H2BC15, DLG1, HELB, TLCD4, TCIRG1, HSD17B2, TJP3, TRIB3, GPX3, SLC30A10, ESRP2, TRAK2, PPP6R2, PTGES3L-AARSD1, PPARD, PLGRKT, NADK2, HNRNPM, SPRING1, SLC33A1, DOCK1, FASTK, SYNM, DENND4A, CROT, PLA2G12A, MXRA8, PODXL2, SAMD4B, NOTCH2, CPEB4, DDC, ASB4, ELOVL7, ARHGDIA, FKBP5, PRKAR1A, LCAT, OCRL, MORF4L1, NBL1, RCN1, UHMK1, GTPBP10, EOGT, TOR3A, ICAM2, ABCB6, TXNRD1, TMEM33, GPRC5C, ATP10D, RPRD1B, FADS6, TOR4A, STAT6, PLEKHA7, FGF13, ALKBH2, DDX21, NPC1, ZNF337, NOMO1, ARHGAP6, PTP4A3, ABCA2, SLC2A9, LIPG, CBX2, DENND3, SLC25A5, VSNL1, RABL2B, UTP14A, RGS19, RRP12, ARHGAP17, MRPL2, GLS, SCMH1, CKAP5, TMEM245, SPINT1, TRMT61A, SLC12A2, CARS1, ROGDI, RNF144A, BAIAP3, ZNF860, NBEAL2, PTGR1, SULT1C4, ISG20L2, UBE3A, TLN2, BCS1L, PIDD1, SOX8, BNIP3, IPO4, EIF3F, RACGAP1, WDFY3, PPAN, PNPT1, ITSN1, SAPCD2, ZNF791, TMEM170B, NYNRIN, TRPM7, DDAH2, EIF3A, VCAN, PROSER3, PGLYRP2, ASPDH, SLC38A2, IFT81, MYC, SIL1, SIGIRR, TCF3, OCLN, IL22RA1, TAP2, ALMS1, PCBP4, WDR1, PPP1R14B, RHBDL1, ACOX1, AXIN1, DERL2, SLC30A3, SQSTM1, S100A16, FAM110C, MEST, TMEM192, STARD7, PPM1B, ABCB7, SMARCA4, NUCB2, FTSJ1, MIEF1, FERMT1, MIXL1, TSPAN14, SPIRE2, RAB26, SIRPA, NME1, FOSL1, NRDC, MVB12B, DFFA, PTPRN2, DOCK5, TRO, PLEKHM2, DPH3, PIGG, TSHZ1, IFFO1, MEX3A, CD68, HSPD1, DDX54, BTBD2, MTA3, HNRNPR, OGDH, NDUFC2-KCTD14, PERP, PRRC2C, TOP1MT, QTRT1, VASP, ARHGAP21, RIN1, TRPV4, TMCC1, KANSL3, PAFAH1B2, SCNN1D, UNKL, POP1, CASKIN1, APEH, NUP98, BTG2, RCC1L, STK26, IMP4, MT1E, CYP27A1, ZNF608, TRIM13, CP, SLC13A3, TMEM200B, TOP1, AK2, MVD, CEP290, SEC14L2, ALDH3A2, FTCD, TST, PLOD1, TM7SF2, PCDH1, CDC42EP5, TM9SF1, POLD4, UBP1, FXR1, PAGE1, PHF7, EIF2AK4, CPT1A, IL17RB, GTF3A, OMA1, EXOC3L4, MRPL30, HMMR, MEX3D, GXYLT2, TAX1BP1, KIFC3, CERS4, KDM2B, GRM2, BHMT2, PCYT2, NLRX1, GANAB, SF3B2, CADM1, RBP4, H2BC14, ADAM15, FAM167B, MCCC2, LAMB1, CYP19A1, CYP8B1, RBM3, DDX59, GNL3, TTC31, PKDCC, ROR1, SZT2, AVP, RAB5B, AGO2, PCBD2, PLPP3, ZNF267, DOK4, SNF8, FAH, TUBA1C, APP, ADD3, USP54, PYCR1, SPN, DTX4, CAD, ATP7B, NAE1, RNF145, RALGPS1, APC2, PAH, TEAD2, CCT3, MRPS34, TMSB10, CREB3L3, MNX1, ZDHHC23, CD24, COBL, DDX39A, ISX, SAMHD1, JAML, GCH1, THRA, ID2, EIF2B3, ZNRD2, CDH1, ZNF571, TBC1D10B, MAFB, FDPS, LAP3, PLPP1, HDAC2, CDC7, MAOB, PLA2G3, CASP7, CMBL, TRIM36, DMD, WNT11, OLFML1, H2BC18, FAM20C, TSEN2, PLCXD1, ATP9A, FAM151A, BST2, ADAM9, BCL7A, NAPRT, GATAD2A, RPGR, DUSP5, CYP21A2, CCPG1, DZIP1, MAP2K5, LRP1, DDB2, ENHO, ASB2, RELN, MGA, TF, RNH1, FMR1, PPARG, CES1, SMPD1, PLEKHG6, TMTC4, SPG7, XIRP2, GSPT1, THAP10, S100P, ZMIZ1, SSBP1, AMOTL1, SLC25A19, EDA2R, WDR83OS, MAPKAPK3, FRS2, RNF121, PARP14, NOSIP, ACAD9, TAF1D, SLC37A3, CEMIP, WIZ, ATP8B2, AHSG, GGCX, ELF3, ZNF219, SMG6, TBX4, TP53INP1, ABCB4, ZNF850, BTBD7, KLF6, TXLNG, RANGAP1, ABAT, MAT2B, ZNF385C, CTC1, NFE2L2, ACAT2, PABPC4, OSBPL10, IGDCC3, DHX37, TXNDC5, MTCL2, TMEM132A, SLC51B, LLGL2, SNRPB, YPEL3, IMPDH2, AUP1, PLEKHB2, ACSL4, KPNA5, ABCA5, TPM1, GMPS, TSPAN4, CNIH1, PRKAG2, FKBP1B, VPS13C, NOMO2, KIF12, MOV10, NEO1, STX2, IQGAP1, CA9, XBP1, NAV3, CTPS2, CACNA1H, CCP110, RUNX1, KISS1R, PDZD7, SLC22A15, SCRN2, HMGA1, ARMC6, PRMT1, ADGRE5, HMG20A, RBM39, KREMEN1, ANKRD9, BRD2, UBASH3B, EGFL7, SHTN1, CCNG1, UBE2E2, SFI1, ENPP2, AMOTL2, PIGO, AKR1C1, CHST14, DERA, NUPR1, MTFR1L, SLC16A4, SLC26A1, ACOT11, TNPO2, RBM7, NDUFAF6, DISC1, IFRD2, CRB3, GPT, WBP11, SYTL1, SLCO4A1, AEN, SREBF2, ANTXR1, UBFD1, LDHD, SLC1A5, CHKA, TOP2B, MYO5B, TUBB, GFOD2, DNAJC16, PEBP1, AFMID, DRC4, CUEDC1, TRAK1, PRICKLE2, ST3GAL6, HMGCS1, GOLGA2, HDAC7, APBB1, MERTK, TPP2, PHF8, ICAM4, EIF3B, PLD3, GPX2, EFR3A, STIP1, KIF23, GRPEL2, SNTB1, SMARCC1, UTP20, SLC39A4, ADGRD1, ASRGL1, B3GNT9, DPP4, ALAS1, CBX5, ICE1, PSMC3, APOC3, NOL10, MYO7A, GLB1L2, LGI4, DPH2, JAG1, IDI1, DOLPP1, ZNF664, MCRIP2, ERBB2, UNC13A, SIRT1, NUCLEOLIN, NECTIN4, GDPD5, DGAT1, GAS2L1, CD2BP2, GSTA2, EPS8L2, TOMM22, ZFHX2, ZNF416, HSD17B7, GPT2, ISYNA1, MED12L, SERPINF2, FARSB, F10, SLCO2B1, ALKBH3, USP30, SLC25A1, NPM1, INTS3, PLEKHA4, RBBP4, CCDC88A, ZDHHC2, CREB3L4, ZFTA, FST, HNF4A, NFE2L1, COQ10A, POLR2A, NDUFAF8, NPNT, JUND, ARPP19, COPS8, GREB1, DDX10, SMAD7, DCAF4, DIAPH2, SCD, NFKBIB, H2BC5, PPM1L, STARD4, TM4SF1, RAB40B, PPP1R35, MYO19, METTL25B, CTDSP1, ST7, GPC2, ZBTB46, HSD17B12, KLHDC10, FOXQ1, PIPOX, METTL8, SET, DNAJC2, GCNT2, NR5A2, NQO1, RHBG, FDFT1, FAM107B, FKRP, MYRF, ORC6, CYP3A5, SPOCK2, VARS1, ACSM3, METTL23, PSMG1, LONRF3, RPL11, TBC1D2, FXYD2, APOA5, DIAPH1, SERPINA6, KIF3B, ANPEP, ITGAL, SLC39A7, DDX27, APOL3, LIF, SLC38A5, PARP8, PPIP5K2, ABCG2, SLC29A4, SYNRG, GALR2, SCRIB, RAD23A, NOL4L, TTC39C, SF3A3, TMEM200A, PRKCA, MIB2, ADSL, IHH, NES, MAN2A2, G3BP2, TRAF5, PPP1R9B, PALM2AKAP2, ALCAM, TMEM86B, RASGRF1, NKD1, ARPC4, LAMB2, NGDN, ASMTL, ACVR1C, MAZ, RPL17, FAHD2A, MRPL49, TBCB, CYP2W1, KRT15, MTHFR, C8A, RIN2, CRIM1, ABHD3, GPAA1, TARS2, EVI5, DDX24, HLF, LRIG1, PDPK1, MSLN, TFAP4, VAC14, C6orf47, CDCA7, OSBP2, SLC5A11, HMGCR, MST1, RHOBTB1, UBD, ARID1B, PRR11, AKR1B10, HDAC1, DPF1, TBC1D9B, LMNB2, CEP20, DENND10, C9orf78, NLN, ACSF2, HSP90AB1, FAM234B, TMEM169, PTPN11, PGF, GATA6, PARPBP, IRF5, GAR1, PCBP2, KARS1, KIF17, POLR1B, CARM1, PWP1, DDX5, LONP1, SLC6A14, SEC13, FADS2, LMNTD2, APAF1, NEU1, AMN, TLCD4-RWDD3, FGFR2, SOCS4, HNRNPF, LACTBL1, UNC13D, SYMPK, TCOF1, AOC3, FRAT2, SLC12A9, CYGB, FLVCR2, CHFR, ATP8A1, SLC4A11, PIGW, DENND4C, RB1CC1, AURKB, NATD1, ZFYVE27, ASH2L, WDR43, PNCK, GPR35, NOLC1, LARGE2, TUBB6, PDZK1, WDTC1, APOM, FILIP1L, CHORDC1, GABRE, SPSB1, MMD, SART1, NAGK, SCARF2, EPOR, C1RL, PTP4A1, A1BG, SNRPF, GSE1, MED17, TIAL1, CAPN5, ZNG1E, ISOC1, SLC22A23, UCK2, HSD17B4, SAMTOR, ALPK2, LMNA, FOXP1, WWC1, YWHAB, TNFRSF21, ZSCAN29, HNRNPD, CCNL2, PSRC1, TRAPPC12, CC2D1A, ACE2, BMAL1, TFEB, ZNF146, ACSS2, AASS, PHACTR2, ACTG1, RASA4B, MTHFD1L, HDGF, SMN2, BIN1, ARHGAP44, SPAG9, SAR1B, EVA1B, PRMT5, EIF4A1, ZHX2, IRF1, ISG20, ARSB, PHGDH, VPS13A, CLIP2, SH2B1, GLCCI1, ZNF326, SEC61A2, KLC4, NUDC, SREBF1, GASK1B, NLE1, FKBP10, GPC3, CD164, IARS1, DENND5A, CD74, KLB, KRT18, ZDHHC24, MT1H, TMEM170A, RPS10-NUDT3, ASNS, OSBPL9, MBTPS2, PTTG1, ERLIN2, MAP2K6, HNRNPU, SPDYC, MTSS1, CLDN4, IRAK1, TBL1XR1, PRSS27, FUT6, SEZ6L2, TAF12, CLSTN1, EPB41L1, ENO2, GTPBP2, SIPA1L1, TBC1D20, MDN1, H4C8, TPM4, HACD1, AHR, YWHAH, ATP2C1, H2AJ, TTC27, CYB5B, ETNK2, DGAT2, SLC7A1, CD46, APOA4, RUVBL2, INSR, KHNYN, TRPV3, ZNF692, WDR13, P4HA1, AKIRIN1, SUPV3L1, PIK3R3, SERPINA1, UMPS, ACOT2, PLOD3, KIAA0319L, TCP11L2, TUBGCP4, CSK, EPHX1, CLIP4, ATPAF2, KAT5, HERC1, MRM1, LAMTOR1, ISM2, DCAF6, ZNF678, SNX22, CCDC102A, CFAP92, SLC20A1, RCC2, MT2A, CCDC126, CYLD, SEC14L6, ITGA10, H6PD, ITIH3, PLP1, SCN1A, MAF1, MGST3, HSDL2, GPBP1L1, STRADA, MID1IP1, FBL, GALT, IGF2, MTHFD1, CLUH, MSMO1, CWC27, RBM10, PXYLP1, PGC, HTR1D, PLLP, PMP22, TMEM164, NEK10, PHC1, NAT10, NAALAD2, FAM86B1, ACTA2, ALDOC, GBA1, GDA, PLEKHA3, BAZ1A, CSF1, DOCK9, CYB561, TMEM91, CDK5RAP2, RPL22L1, FKBP4, SUPT16H, MAST1, ADCY7, RMDN1, TLE5, YARS1, SFXN3, FN1, NOP16, CDC45, AMD1, ZSWIM8, ANO9, PLPP7, PDXDC1, NUMBL, SLC6A8, RGN, CCDC86, HSPH1, SHMT2, DOK6, DIPK1B, ENC1, AGXT, RABGAP1L, TUBA1B, PPFIA3, BLTP3B, PES1, CYP4F12, OBSL1, HS1BP3, KIF1C, SMAD1, RPGRIP1L, NDUFS2, IVD, MFSD6, KDM2A, FSTL3, AMBP, BCAR3, TTLL3, RBMS1, VTN, CCDC68, IPO11, RND2, PPP2R2C, SQLE, H2AC14, LRRFIP1, ST6GALNAC6, PKD1, ARRB2, SLC39A14, AURKA, PLXNB1, KLF5, DNAH17, CDHR5, ALDH1L2, CABLES2, BICD2, EPHA1, ITPR1, ADAM32, B4GALNT3, IL11RA, ZDHHC16, PPP1R15A, PDP2, RELA, RPF2, LETMD1, ST3GAL3, PPA2, PCOLCE, ZW10, HSPG2, GALK1, DHRS2, EIF3M, SLC22A7, EIF5A, DPEP1, CPED1, SLC2A6, ATAD3B, ACTN4, CYCS, NASP, ECI1, TM7SF3, HGH1, MTA1, COL18A1, AHCTF1, PLK3, LAMA5, ZFP36L1, SLCO4C1, BCL7B, ZNF461, PCK1, TCF7L2, NEK3, MYH14, UBE2O, STRADB, CAMK2D, HID1, MARCKS, MKNK2, HAUS4, SLC47A1, MAPK6, EIF4G1, ARHGEF10L, PEG10, FRMD8, DUS1L, ETS2, RCC1, NAF1, PAFAH1B1, GNPDA1, ISM1, APOBEC3C, RAB15, NIBAN2, TNK2, SLC35A2, KRTDAP, PKN1, WFIKKN1, TP53I13, ABCG8, BATF2, VWA5A, KDM1A, RPS23, MSRB1, EML6, ITIH1, TIPE3, TUBB3, TMEM135, GTF2IRD1, LSS, EMP2, IFITM3, NSDHL, TTLL12, NOMO3, CDON, SLC39A11, CLCN2, SALL4, TACC1, BCL2A1, FURIN, ATIC, SURF2, CCDC61, SLC67A1, SLC4A7, UBALD1, GALNT13, SDF2, MT1G, RAPSN, LIPA, RSKR, SCARB1, HPRT1, LIN54, CMTM4, DKC1, SIDT2, INF2, NUGGC, ASPSCR1, PRMT3, LAD1, SERPINA7, SYNE3, PRSS8, L3MBTL1, TAF4B, LTBP3, MAGED2, SLC44A2, ZNF875, RADX, MEGF8, ELMO2, FAXDC2, PAG1, ZNRF3, SPRYD7, SCFD1, PRPF31, LMTK1, OGFR, SMTN, SMARCD1, FLAD1, SERPINB9, SLC38A1, SULT1C2, GALK2, FOSL2, FDXR, DBN1, PTMA, ARHGAP40, MELK, HSPA4L, BUB1B, SMTNL2, PTCHD4, RNF220, GK, SDC4, TFPI, TGOLN2, BACC1, EIF4A2, CNOT8, STOM, CDK8, CREM, CENPF, MVP, DOT1L, HABP4, SHANK2, CDS1, CORO1A, NDUFAF3, BAX, DSC2, CYFIP2, NAP1L1, CLIP1, DCAKD, CSNK1G3, ACAT1, NRBP2, MCM7, FAM20A, GAA, COQ3, PTGDR2, NAALADL1, DMXL2, H1-5, STEAP3, CIBAR1, TMEM9B, ARHGEF17, QTRT2, INPP1, ZNF114, SEC11A, CPZ, ENTPD8, MIMS2, PRKD1, CLSTN3, INVS, TMPPE, MAP4, CTDSPL, MYBBP1A, PRF1, PPRC1, SDC2, PABPC1, POLR2D, CHADL, CBS, CHI3L2, VEGFA, WDR46, EARS2, SLC25A18, JADE2, RABGGTB, MICAL2, COBLL1, ANAPC13, GSAP, TCF12, HSPB1, CCDC90B, NFKB1, HNRNPK, PLEKHM1, NSMCE4A, ID3, C14orf93, RBMX, CX3CL1, AHSA1, POLR1A, HSPA8, SORD, TXLNA, TLE4, GPC4, TESC, SECISBP2L, NR4A1, MEF2B, NCAPD2, APEX1, NOP2, NEURL3, MX2, FZD4, YJEFN3, WSB2, BICDL1, RFFL, STYX, PDCD11, EPS8L1, SSC4D, DNAAF2, LOX, CLIC3, SFN, FIGNL2, APOA1, NLRP1, NOSTRIN, SLC5A9, FHIP2A, BRPF1, CTNND1, DDIT4, AQP11, LMBR1L, MIA2, TXNDC15, ARHGAP45, LITAF, NR1I3, BCL2L1, NKX2-5, PCSK9, FAM3B, HAGH, OS9, NME5, KLHL18, PLEKHG3, ZNF230, AFDN, ABTB3, ZXDC, RNASE2, CLCN3, GART, CNTRL, PA2G4, CLDN19, KANK4, CDKL5, ACSL1, SORL1, MLXIPL, NUP37, SELENOP, GPR135, SMOX, ADAMTS4, MTIF2, NT5E, PCDHA8, PHKB, ELAC2, FSD1L, BTN3A2, PCSK6, RPUSD1, NUP210, TAGLN, TRMT1, NUDT6, TCTN1, CCT6A, MPPED1, HSD3B7, CDHR2, BBC3, FOXD4L1, SLC19A3, MICB, CELSR1, SMN1, ORAI2, ATG4D, CCDC88C, PDE8A, ACTL8, ACO2, RASA4, SLC22A17, CHN2, ZNF202, ZAP70, WDR74, SLC5A3, NOPCHAP1, ATOSB, BUB1, ZCCHC3, MRS2, RAPGEF4, ZNF169, NECAB3, PNMA6A, PGD, KCNC1, PPP2R5D, CCDC124, EVC, ABHD4, SAYSD1, TMEM150A, PRMT6, AFG3L2, BICC1, VLDLR, PCK2, TP53INP2, AKR1C2, ERBIN, GTPBP3, ZNF232, NXPE3, ZCWPW1, ADAMTSL4, GLUD1, KANK1, CCT5, REEP6, CEBPA, LGALS3, NUMA1, FMN1, PPIL1, MTHFD2, ZNF737, NTN4, ZBTB34, HP, NOC3L, GOSR2, PTPRU, SFT2D2, TMEM97, GYG2, CARMIL2, PGP, NOP56, FOXK2, BIRC5, SBF1, ST3GAL5, PRKAG1, DCBLD1, HLA-B, DNAH9, H4C5, GTF2H3, CLIC1, ITPR3, TASOR, RBKS, TUBD1, GPSM2, SLC4A3, DCP2, FBXW7, ARHGAP19, COL2A1, MISO1, YBX3, CA13, TBX10, CDKN1A, CLU, LARGE1, WDR35, TSKU, COG2, MKNK1, PTGFRN, BOD1, CMSS1, MBOAT4, SLC2A3, PYGL, FGA, MSI1, ACLY, PDE4A, EMC6, NR1H4, DDAH1, RAB3IP, AKT1, KIAA0586, ARHGAP4, ILF3, SLC41A2, NOC2L, GPAM, PCYOX1L, PCDHGA4, RASSF5

Column: CAS-113-1154-s001.xlsx-Table_S3-Table_S3_210_AUF1_dependent_HCC-specific_genes
Caption: staining in the adjacent non‐tumor liver tissues was very weak (Figure 1G and Table **S1**)  Table S1‐S5  Click here for additional data file
Genes (209): FDPS, EIF4A1, MVP, PCYT2, DOCK9, TRAF5, SAMHD1, STEAP3, STARD7, PCK2, RELA, NSDHL, GALK1, SBF1, PPARD, ABCG2, TM7SF2, CBX5, GABRE, PIGG, COL2A1, JAG1, PLK3, TMEM164, FDFT1, CHKA, TMEM135, ZNF230, TMEM132A, SQLE, EOGT, KLF6, FILIP1L, OGDH, DGAT1, TRAK2, RAB40B, MAGED2, RNF121, SEC61A2, CLCN2, NEU1, ITPR1, HLA-B, RNF144A, CPED1, ASRGL1, ARPC4, CLIC3, DUSP5, C1RL, SDF2, WDR83OS, ACLY, MVD, FADS2, FOXK2, WSB2, CUEDC1, SFXN3, ZNF571, TIAL1, SCARB1, NPC1, ABHD4, SFT2D2, CHFR, ELMO2, NAV3, DLG1, HMGCR, LOX, MEGF8, RASA4, SDC4, ABCB6, ANAPC13, HMGCS1, GRK3, LAP3, PLOD3, HSD17B7, RAB15, IDI1, COG2, CP, PLPP1, SLC19A3, YWHAB, PGC, ACSL4, SLC2A6, CLSTN1, PLEKHA4, MAN2A2, BCL2L1, PIPOX, SHTN1, TXNRD1, STOM, NR4A1, ACAT1, ENPP2, KIF3B, ABHD3, ICAM2, CYB561, ARPP19, IVD, NECAB3, AKR1B10, TMEM9B, SDC2, SCMH1, NOMO1, PPM1B, DENND10, MFSD6, ZFP36L1, MT1H, TBCB, GREB1, IL22RA1, DMXL2, NUCB2, SYNM, PLEKHG6, CDS1, MT1G, BIN1, PGD, NDUFAF3, SLC35A2, CNOT8, PCBP4, MMD, MYC, MRS2, RUNX1, SAYSD1, RADX, SLC39A4, SLC12A9, FOSL1, UBFD1, TXNDC15, LITAF, ZDHHC24, MIEF1, EFR3A, MT1E, DERL2, ETS2, PIK3R3, SFI1, ISG20, CBFA2T2, SNTB1, PRKCA, SLC38A2, IL17RB, CTDSPL, NQO1, CDK5RAP2, MTHFD1, SULT1C2, GOSR2, MYRF, VPS13C, PCK1, AURKA, ZMIZ1, NAALADL1, MGST3, TMCC1, MICB, NEO1, TMEM97, CEBPA, SREBF2, LLGL2, SORD, PPP1R15A, COPS8, TSPAN14, LGALS3, AGO2, FASTK, RAB5B, CYB5B, GPC3, ACTN4, MORF4L1, LSS, SPRING1, SHANK2, GAS2L1, BICC1, DPP4, NT5E, TUBGCP4, PTP4A3, CD46, IFFO1, SCFD1, CLDN4, MT2A, DOLPP1, HLF
